Paper: PMC4834364
Gene lists read by software from the paper's tables and supplementary files (Rummagene). Names were converted to human gene symbols, whatever the organism studied; row order is not kept.

Column: JEV-5-25355-s001.docx-0-Protein
Caption: Extensive surface protein profiles of extracellular vesicles from cancer cells may provide diagnostic signatures from blood samples  Click here for additional data file
Genes (91): ITGA5 SELL CD40LG B3GAT1 CDH1 ITGAE MUC1 GYPA ANPEP CD9 TNFRSF4 ICAM2 CD4 IL6R IL6ST CD47 ALCAM CD37 ITGB1 CXCR4 PLAUR TNFRSF1A ERBB2 MS4A1 CEACAM6 CD44 IL2RB ITGAV FAP CD59 HSP90AA1 DCC DPP4 ITGB3 CD19 SELE TFRC C5AR1 PROM1 PTPRC CD24 CD34 THBS1 MME CD177 CD14 CD33 FUT4 CD80 CD22 MICA FCGR1A CD52 SELP CD58 ICAM1 CD7 CR2 SPN CD151 FAS HLA-G SDC1 NCAM1 CD63 GPA33 CD38 ITGA6 CD5 CD8A CD55 CD244 FCER2 CD28 EGFR CD69 GP9 CD36 ITGA2B PECAM1 ITGB4 MMP14 CEACAM8 CD86 KIT CD82 CD2 CXCR1 CD40 FLT3 TNFRSF10A
